Gene lists read by software from the paper's tables and supplementary files (Rummagene). Names were converted to human gene symbols, whatever the organism studied; row order is not kept.

Genes (9): CYP11B1 RAI1 WNK4 SH2B3 SLC12A3 ABO CYP11B2 APOB SCNN1A
Column: elife-32920.nxml--Gene
Caption: **Table 3**  Variants in genes linked to cardiovascular diseases.Variants in genes linked to cardiovascular diseases found to be significantly more common in BEB samples compared to TSI samples. The (%) values denote fraction of individuals in the sample with the allele present. The p-values and % values are averaged over k-mers constituting the associated sequencesAPOBCYP11B2CYP11B1WNK4SLC12A3SCNN1AABOSH2B3RAI1

Paper: PMC6044908
